Source: Rummagene, which extracts columns of genes from supplementary tables. Genes are given as human symbols even where the study used another organism, and not in the table's order.

Genes (30): SAT1, MINPP1, PTPN7, LGR6, TRRAP, NBEA, ZNF536, BCL2L13, DCLK1, UBE2T, DCX, MAMLD1, PPP1R12B, CLASP2, YARS2, GPR37L1, CXorf58, MICAL3, TRPC5, ATP6V1E1, ACOT9, MTM1, DNAH9, RIMS1, MID1, APOO, PKP2, UBE3A, ARL8A, PAPSS2
Column: 12711_2021_645_MOESM1_ESM.docx-8-Gene_symbol
Caption: Phenotypic records were collected on Large White pigs born from January 2004 to December 20**1**  Additional file 1: Table S1. Summary of the phenotypic records used in this study before data editing and quality control. Table S2. Selection of the fixed effects, covariates, and random effects included in the final mixed animal models. Table S3. Standard errors of variance components estimates based on the homogenous (RNM1) and heterogeneous (RNM2) residuals. Table S4. Spearman’s rank correlations of genomic estimated breeding values across three representative environmental gradients. Table S5. Genomic windows with the significantly explained variances and associated candidate genes for the four traits without clear G × E interaction. Table S6. Related quantitative trait loci (QTL) within relevant genomic regions for the four traits without clear G × E interaction. Table S7. Accuracies and reliabilities of genomic estimated breeding values for all animals. Table S8. Sample sizes and accuracies used for calculating the approximate genetic correlations (weighted Pearson coefficients). Table S9. Detailed information for the candidate genes found in this study

Paper: PMC8212483
